Paper: PMC7572664
Source: Rummagene, which extracts columns of genes from supplementary tables. Genes are given as human symbols even where the study used another organism, and not in the table's order.

Column: v1.xml-Table_1-Gene_name
Genes (6): ACOT2 ADAM33 GSDMB MTMR6 SFT2D1 STARD3

Column: v1.xml-Table_2-Gene_name
Genes (7): ABO CFDP1 INHBA PDX1 PGAP3 RCCD1 SMC2

Column: v1.xml-Table_3-TWAS_identified_genes; v1.xml-Table_4-Gene_name
Genes (13): ABO ACOT2 ADAM33 CFDP1 GSDMB INHBA MTMR6 PDX1 PGAP3 RCCD1 SFT2D1 SMC2 STARD3
